Gene lists read by software from the paper's tables and supplementary files (Rummagene). Names were converted to human gene symbols, whatever the organism studied; row order is not kept.

Genes (25): IL17RD, FGFR1, FGF8, DUSP6, NSMF, HS6ST1, TACR3, WDR11, LHB, TAC3, CHD7, PROKR2, RLN2, PROK2, SPRY4, NHLH2, TCF12, NDNF, FLRT3, KISS1R, FGF17, SEMA3A, FSHB, FEZF1, GNRHR
Column: pone.0332314.s001.pdf-0-No

Paper: PMC12445544
